Paper: PMC12586841
Source: Rummagene, which extracts columns of genes from supplementary tables. Genes are given as human symbols even where the study used another organism, and not in the table's order.

Column: 12672_2025_Article_3892.nxml-Table_1-Data_type
Genes (27): AKT1, ARID1A, BGLAP, BRCA1, CASP3, CAV1, CTNNB1, ERBB2, ESR1, ESR2, FOS, HSP90AA1, IL1B, IL6, JUN, KRAS, MYC, NFKB1, PC, PIK3R1, PIK3R2, PTEN, QPCT, SRC, STAT3, TNF, TP53

Column: 12672_2025_Article_3892.nxml-Table_2-Cancer_type; 12672_2025_Article_3892.nxml-Table_3-Cancer
Genes (12): BGLAP, BRCA1, CTNNB1, ESR1, JUN, KRAS, MYC, PC, PTEN, QPCT, SRC, STAT3
